Paper: PMC7398795
Source: Rummagene, which extracts columns of genes from supplementary tables. Genes are given as human symbols even where the study used another organism, and not in the table's order.

Column: molce-43-607.nxml--Abbreviation
Caption: et al., 2015 was used to list out the target gene candidates of hsa-miR-3681-5p (**Table 1**)  The list of target gene candidates of hsa-miR-3681-5pSHISA7ARL10SLC8A2MYPNZBTB37KAT7GRIN2BKDM5ARBM28NEGR1ZBTB20PEX26PPIL4
Genes (12): ARL10, GRIN2B, KAT7, KDM5A, MYPN, NEGR1, PEX26, PPIL4, RBM28, SLC8A2, ZBTB20, ZBTB37
